Paper: PMC11354993
Gene lists read by software from the paper's tables and supplementary files (Rummagene). Names were converted to human gene symbols, whatever the organism studied; row order is not kept.

Column: ijms-25-08595.nxml-Table_1-Unnamed_0
Genes (16): ATF3 BATF2 MAFG JDP2 FOS ATF4 ATF2 ATF5 MAFA ATF6 ATF1 JUN FOSL1 MAFB MAFK FOSL2
